Paper: PMC8026236
Source: Rummagene, which extracts columns of genes from supplementary tables. Genes are given as human symbols even where the study used another organism, and not in the table's order.

Column: v1.xml-Table_1-Cytokine
Genes (11): IL22 IL15 IL13 IL5 IL10 IL9 IL6 IL4 IL2 IL17F IL17A
